Paper: PMC8899079
Gene lists read by software from the paper's tables and supplementary files (Rummagene). Names were converted to human gene symbols, whatever the organism studied; row order is not kept.

Column: Table1.XLSX-B-Up-proteins-Gene
Caption: Click here for additional data file
Genes (495): AASDHPPT, ABCC1, ABCD1, ACSL1, ACSL4, ACTA2, ACTN1, ADI1, AEBP1, AFAP1, AGO2, AGRN, AGTRAP, AHNAK2, AIDA, ALDH3B1, ALDH4A1, ALDOC, ALOX5AP, ANKRD22, ANTXR1, ANXA3, APOL2, APP, ARAP1, ARHGAP1, ASPH, ATAD3B, ATP6AP2, AZU1, BAG2, BAG3, BAZ1A, BMS1, BOP1, BRAP, BRAT1, BRIX1, C1R, C1S, C2, CALD1, CALU, CAMP, CAPG, CARM1, CCDC50, CCDC80, CD109, CD276, CD40, CDA, CDH11, CDK1, CDK2, CDK4, CDK5, CDX2, CEACAM5, CEBPZ, CEMIP2, CFAP43, CGGBP1, CILP, CLASP1, CLIC4, CLIP1, CNN1, CNN2, CNN3, COL12A1, COL15A1, COL16A1, COL1A2, COL4A1, COL4A2, COL5A1, COLGALT1, COPZ2, CORO1C, CPNE1, CRELD1, CRTAP, CSE1L, CSRP1, CSRP2, CTPS1, CTTN, CYBA, CYBB, CYP2S1, DAPK3, DBN1, DDX21, DDX24, DDX27, DDX47, DDX5, DDX56, DEFA3, DENR, DIS3, DLGAP4, DNAJC10, DOCK11, DOCK6, DOCK9, DPEP1, DPY19L1, DPYSL3, DTX3L, DUSP3, DYSF, EBNA1BP2, EEPD1, EFEMP1, EFEMP2, ELANE, ELMO2, EMG1, ENAH, ENG, ENPP1, EOGT, EPS8, ERO1A, F9, FAP, FAT1, FBLN2, FBLN5, FCER1G, FCGR3A, FHL2, FHL3, FILIP1L, FKBP10, FKBP7, FKBP9, FLNA, FLNC, FMOD, FN1, FNDC3B, FOXK1, FSCN1, FTSJ3, FUT8, FXR1, G6PD, GBP1, GBP4, GK, GLRX3, GNB1L, GPC1, GPC4, GPC6, GPD1, GPRC5A, GPX3, GREM1, GTPBP4, GUCY1A1, HEATR1, HECTD1, HIP1, HK3, HNRNPDL, HOOK3, HSF1, HSPA4L, HSPB1, HSPG2, HSPH1, HTRA1, ICAM1, IFIT1, IFIT3, IFIT5, IFITM3, IGBP1, IGFBP7, IKBIP, ILK, IMPDH1, INPP4B, INPPL1, INTS13, INTS6, IPO7, IRF9, ISG15, ISLR, ITGA11, ITGA2, ITGA2B, ITGA5, ITGAM, ITGAV, ITGAX, ITGB2, ITGB3, ITGB5, KIF3B, KLC1, KPNA2, LACTB2, LAMA3, LAMA4, LAMB1, LAMC1, LAMC2, LARP1, LASP1, LCN2, LDHA, LIMS1, LMCD1, LMO7, LPCAT1, LPGAT1, LRCH1, LRP1, LRRC8A, LRRFIP1, LRSAM1, LTBP1, LTBP2, LTF, LUC7L, LYAR, LYZ, MACF1, MAD1L1, MAGED2, MAP1A, MAPRE1, MEAK7, METTL1, MFAP2, MFGE8, MICAL2, MICALL1, MIPEP, MLF2, MMP14, MMP2, MMP9, MMRN2, MNDA, MOXD1, MPO, MPRIP, MRC2, MTHFD1L, MTMR9, MUC13, MXRA5, MXRA7, MYH10, MYL1, MYL9, MYOF, NAA25, NAP1L1, NASP, NAT10, NCAPG, NCDN, NCEH1, NCF2, NDC1, NDE1, NEBL, NEXN, NFKB2, NID1, NID2, NIP7, NKRF, NLN, NNMT, NOC4L, NOL10, NOP2, NOSIP, NPC1, NPM3, NRP1, NSDHL, NT5C2, NUDCD1, NUDT1, NUDT4, NUP188, NUP210, NUP37, NXN, OAS2, OAS3, OGT, OSBPL3, OSBPL8, P3H1, P3H3, P4HA1, P4HA2, PACS1, PADI4, PAK1IP1, PALLD, PALM2AKAP2, PARP12, PARP14, PARP9, PAWR, PCOLCE, PDCD11, PDGFRB, PDLIM2, PDLIM3, PDLIM4, PDLIM5, PDLIM7, PES1, PFDN4, PGAM5, PI4K2A, PKM, PLEC, PLEK2, PLIN2, PLOD1, PLOD2, PLOD3, PLS3, PLSCR1, PLSCR3, PLXDC2, PML, POLR1B, POP1, POP7, PPFIA1, PPFIBP1, PPP1R12C, PPP1R14B, PPP1R18, PRAF2, PRMT3, PROM1, PRTN3, PSMG4, PTGIS, PTK7, PTPN12, PTPRJ, PUM1, PUM3, PWP1, PXDN, PXN, PYCR1, PYCR2, QSOX2, RAB23, RAB31, RABEPK, RAI14, RASA1, RBM17, RBM26, RBPMS, RCN1, RCN3, RECQL, RHOB, RNF213, RPL26, RRP7A, RSU1, RTF2, RTN4, S100A11, S100A12, S100A8, S100A9, SAMD4B, SBNO1, SBSPON, SEC23A, SELENOM, SERPINB5, SERPINB8, SERPINE2, SERPINH1, SETD7, SFXN3, SH3PXD2B, SHMT2, SIRPA, SKAP2, SLC12A4, SLC16A3, SLC25A22, SLC2A1, SLC2A3, SLC3A2, SLC7A5, SMC2, SMC4, SMTN, SNX18, SNX8, SOD2, SORBS1, SP100, SPARC, SPATS2L, SPECC1L, SPOUT1, SPTBN2, SQSTM1, STAT1, STAT2, STAU1, STK38L, SULT2B1, SUMO2, SVIL, SYNM, TAF6, TAGLN, TAGLN2, TBC1D10B, TCIRG1, TCOF1, TEX10, TFRC, TGFB1I1, TGFBI, THBS2, THBS4, THY1, TIA1, TIGAR, TIMP1, TLN1, TMCO1, TMEM106B, TMTC3, TNC, TNS1, TNS3, TOM1, TOMM34, TOP2A, TPM1, TPM4, TRIO, TRPV2, TSR1, TUBB3, TUBB6, TYMP, UBE2H, UBL4A, UBR5, UNC13D, UPP1, UQCC1, UTP15, UTP18, VAMP7, VCAN, VSNL1, VWA1, WDR12, WDR3, WDR36, WDR4, WDR43, WDR74, WDR75, WFS1, XPO5, XPOT, XRN2, YAP1, YBX3, YY1, ZC3HAV1L, ZPR1, ZYX

Column: Table1.XLSX-C-Down-proteins-Gene
Caption: Click here for additional data file
Genes (595): AARS2, ABCA8, ABCC3, ABHD14B, ABI3, ABI3BP, ACAD8, ACADM, ACADS, ACADSB, ACADVL, ACAT1, ACO2, ACOT1, ACOT11, ACSF2, ACSM3, ACSS2, ADA2, ADAM10, ADD1, ADD3, ADH1B, ADH1C, ADH5, AFG3L2, AGFG2, AGL, AGR2, AGR3, AHCYL2, AK3, AKAP9, AKR1B10, AKR1C3, AKR7A2, AKR7A3, ALDH1A1, ALDH3A2, ALDH5A1, ALDH6A1, ALDH9A1, ANK2, ANK3, ANKRD13A, ANKS4B, ANO10, ANXA13, AOC1, AP1G1, AP1M2, AP1S1, APOBR, APPL2, ARF6, ARHGAP8, ARHGEF10L, ARMH3, ARPC1A, ARRB1, ARSA, ARSD, ASAH1, ASL, ASPA, ASRGL1, ASS1, ATP1A1, ATP1B1, ATP2A3, ATP5F1A, ATP5F1B, ATP5F1C, ATP5IF1, ATP5ME, ATP5MF, ATP5MG, ATP5MK, ATP5PB, ATP5PD, ATP5PF, ATP5PO, ATP8A1, ATP8B1, B3GALT5, B3GNT3, B3GNT6, B3GNT7, BCAS1, BCAT2, BCKDHA, BCL2L15, BDH1, BDH2, BKGD, BPNT1, BTD, CA12, CA2, CADM1, CAMK2D, CANT1, CAPN5, CAPN9, CARMIL1, CASD1, CASP10, CASP6, CASP7, CBR1, CBR4, CD163L1, CD209, CD2AP, CD48, CD9, CDC50B, CDH1, CDH17, CES2, CES3, CGN, CHDH, CHGA, CKB, CKMT1A, CLCA1, CLCA4, CLDN3, CLIC2, CLMN, CLYBL, CMA1, CMAS, CMBL, CNNM4, CNRIP1, COG2, COQ3, COQ5, COQ6, COQ7, COQ8A, COQ9, CORO2A, COX11, COX4I1, COX5A, COX5B, COX6A1, COX6B1, COX6C, COX7A2, COX7A2L, COXFA4L3, CPA3, CPE, CPM, CPQ, CPT1A, CPT2, CPTP, CRACR2A, CRELD2, CRIP1, CRYL1, CRYM, CST3, CTBS, CTH, CTSA, CTSC, CTSS, CTSZ, CYC1, D2HGDH, DBT, DCPS, DCXR, DDAH1, DDC, DDT, DECR1, DENND2D, DGLUCY, DHRS1, DHRS11, DHTKD1, DLD, DLG1, DNAJC11, DNPH1, DOP1B, DSC2, DSP, DYNLT1, ECH1, ECHDC1, ECHDC2, ECI1, ECI2, ECSIT, EDEM3, EIF4E3, ELAPOR1, EML1, EML2, ENOSF1, ENTPD2, ENTPD5, EPB41L3, EPCAM, EPHX1, EPHX2, EPPK1, ERGIC1, ERN2, ESRP1, ETFA, ETFB, ETFDH, ETHE1, EXD2, F11R, FABP5, FAHD1, FAM162A, FAM177A1, FAM3D, FARP2, FAS, FCGBP, FCSK, FGD4, FH, FHIT, FN3K, FRYL, FUCA1, FUCA2, FXYD3, GAL3ST2, GALM, GALNT12, GALNT3, GALNT7, GALT, GANC, GATD3, GATM, GBA2, GCG, GCNT3, GDPD3, GFPT1, GLIPR2, GLOD4, GLTP, GMDS, GMPPA, GMPPB, GNA11, GNAO1, GNE, GNG2, GNG7, GOLM1, GOLPH3L, GOT1, GPA33, GPD1L, GPHN, GPT, GSDMB, GSR, GSS, GSTM2, GUSB, HAAO, HADH, HAPLN1, HDDC2, HDHD3, HEATR5B, HECTD3, HEPH, HEXA, HEXB, HIBCH, HIGD1A, HK2, HMGCL, HMGCS2, HPGD, HSD11B2, HSD17B11, HSD17B2, HSD17B8, HSDL2, HTATIP2, IDH1, IDH3A, IDH3B, IDH3G, IDUA, IGFBP2, IMPA2, IQGAP2, IRF4, IRF6, ISOC1, ITGA3, ITIH5, ITLN1, ITM2C, IVD, JCHAIN, JUP, KBTBD11, KIF13B, KLC4, KYAT3, L1CAM, L2HGDH, LDHD, LGALS3, LGALS4, LGALS9, LGALSL, LIMA1, LIMK2, LIPA, LLGL2, LPCAT4, LRBA, LRRC1, LTBP4, MAN1A1, MANBA, MAOA, MAP2K6, MAPK3, MATN2, MCCC1, MEP1A, MGST1, MGST3, MLPH, MLYCD, MMUT, MOB3A, MPC2, MROH1, MRPL11, MRPL44, MRPS16, MRPS2, MRPS30, MRPS34, MT-ATP8, MT-CO2, MT-ND1, MT-ND4, MT-ND5, MTARC2, MTIF2, MTM1, MUC2, MYH14, MYO1A, MYO1D, MYO5C, MYO7B, NAAA, NADSYN1, NAGA, NANS, NAPRT, NAT1, NAXD, NCAM1, NDRG2, NDUFA10, NDUFA11, NDUFA12, NDUFA13, NDUFA2, NDUFA5, NDUFA6, NDUFA7, NDUFA8, NDUFA9, NDUFAB1, NDUFAF1, NDUFB1, NDUFB10, NDUFB3, NDUFB4, NDUFB5, NDUFB6, NDUFB7, NDUFB8, NDUFB9, NDUFC2, NDUFS1, NDUFS2, NDUFS3, NDUFS4, NDUFS5, NDUFS6, NDUFS7, NDUFS8, NDUFV1, NDUFV2, NGLY1, NIF3L1, NIPSNAP3A, NIT1, NME3, NOSTRIN, NPC2, NT5DC1, NTPCR, NUBPL, NUCB2, NUDT12, NUDT9, OXCT1, OXSM, P2RX4, PACSIN2, PADI2, PAFAH2, PAG1, PAM, PAPSS2, PBLD, PCCA, PCCB, PCDH1, PCK1, PCK2, PCYT2, PDCD4, PDE3A, PDE4DIP, PDE5A, PDK1, PDK2, PDSS2, PDXDC1, PFKFB2, PFKL, PGAP4, PGM1, PHYKPL, PKP2, PLCD1, PLCD3, PLCG2, PLD1, PLD3, PLP1, PLPP3, PLS1, PLVAP, PMM2, PPA2, PPFIBP2, PPIF, PPP2R5A, PRDX5, PREP, PRKACB, PRKAG2, PRKAR2B, PROCR, PRPH, PRPSAP2, PRXL2B, PTER, PTGR2, PTGR3, PTPRF, QSOX1, RAB25, RAB4A, RABAC1, RBM47, RBP5, RDH14, REG4, RETSAT, RMDN2, RNASE4, RNASET2, RNPEP, RPS6KA1, RTN4IP1, S100A14, SAR1B, SCIN, SCO2, SCP2, SCYL3, SDF2L1, SDF4, SDHA, SDHB, SDHC, SDSL, SEC11C, SEC23B, SELENBP1, SELENOS, SEPHS2, SGSH, SGSM3, SH3BGRL2, SH3BP1, SHMT1, SIAE, SIGIRR, SIGLEC1, SLC25A11, SLC25A24, SLC26A2, SLC26A3, SLC44A1, SLC44A2, SNX7, SORL1, SPCS2, SPCS3, SPINT1, SPR, SQOR, SRI, ST14, ST6GALNAC1, STAP2, STARD10, SUCLG1, SUCLG2, SULT1A1, SULT1B1, SYNE2, SYNJ2BP, SYTL2, TCEA3, TDP2, TEP1, TFF3, TJP3, TM9SF2, TMPPE, TMT1A, TNXB, TOM1L1, TP53I11, TP53I3, TPD52, TPMT, TPPP3, TPSAB1, TRAF3IP3, TRPM4, TSLIG3C, TSPAN13, TSPAN8, TST, TTC38, TTC39A, TUBA4A, TXN2, TXNDC5, TXNRD2, UAP1, UBE2J1, UGDH, UGP2, UGT1A10, UGT2A3, UQCR10, UQCRB, UQCRC1, UQCRC2, UQCRFS1, UQCRH, UQCRQ, USH1C, VILL, VWA5A, ZG16, ZZEF1

Column: Table1.XLSX-D-Phosphorylation-Gene
Caption: Click here for additional data file
Genes (424): AAK1, ABLIM1, ACIN1, ACLY, ACSS2, ACTN4, ADD3, ADPRS, AFAP1L2, AFDN, AHCTF1, AHNAK, AHNAK2, AKAP1, AKAP12, AKAP13, ALDOA, ANAPC2, ANK2, ANK3, ANXA2, AP3D1, APIP, APOA2, APOBR, APPL1, ARCN1, ARFGAP2, ARFGEF1, ARFGEF2, ARFIP1, ARHGAP17, ARHGAP35, ARHGEF16, ARHGEF6, ARID1A, ARPC1B, ARPC2, ARPC5L, ARRB1, ASMTL, ATL3, ATXN2L, BACC1, BAG6, BAZ1B, BCL2L13, BCLAF1, BRIX1, C2CD5, CAD, CALD1, CAMK2D, CAMK2G, CAMSAP3, CAPG, CAPZB, CARMIL1, CAST, CBL, CBX3, CBX5, CCDC6, CCZ1, CD276, CD2AP, CDK12, CDKN2AIP, CEBPZ, CEP250, CFL1, CGN, CHP1, CKAP5, CKB, CLASP1, CLASP2, CLDN3, CLINT1, CLN6, CLTC, CNOT12, COIL, COPA, COPE, CORO2A, CREB1, CRYAB, CTNND1, CTR9, CTTN, CUL4A, DAB2IP, DBN1, DBNL, DENND4C, DFFA, DGAT1, DHX9, DMXL1, DNAJC9, DNPH1, DOCK1, DOCK10, DOCK11, DOP1B, DPYSL3, DSG2, DSN1, DSP, DST, DTNA, DYNC1LI1, DYNC1LI2, EDC4, EEPD1, EFNB1, EGFR, EI24, EIF4B, EPB41L2, EPB41L3, EPRS1, EPS15, EPS8, EPS8L1, EPS8L2, EPS8L3, ERBIN, EVL, F11R, FAM114A1, FBLIM1, FCHO2, FGD4, FILIP1L, FKBP8, FLNA, FLNB, FLNC, FOXK1, FRYL, FYCO1, GAPVD1, GATAD2B, GCN1, GIGYF2, GIT1, GORASP2, GPA33, GPATCH8, GPI, GPS1, GSK3B, H1-5, HCFC1, HCLS1, HEBP2, HLA-A, HNRNPF, HNRNPH1, HS1BP3, HSPB1, HSPD1, HUWE1, IARS1, IGF2BP2, INTS6, IQGAP1, IRAG1, IRF2BP2, ITGB4, ITPR3, JPH2, JUP, KANK1, KANK2, KCTD12, KDM3B, KGD4, KHDRBS1, KLC4, KTN1, LAD1, LIG1, LIMA1, LMNB1, LMNB2, LMO7, LRRFIP1, LSP1, LSR, MACROH2A1, MAP1A, MAP1B, MAP2K3, MAP4, MAPK14, MARCKS, MARK2, MAVS, MCM2, MED24, MIA3, MICALL2, MISP, MOV10, MPRIP, MSN, MTDH, MUC13, MVP, MYH11, MYLK, MYO18A, MYO9B, NBN, NCAM1, NCK1, NDE1, NDRG1, NDRG3, NEK7, NES, NF1, NHERF1, NOP58, NPM1, NRDC, NUCB1, NUMB, NUP153, NUP88, NUP98, OCIAD1, OPTN, OSBPL3, OXR1, PAFAH1B2, PAICS, PAK1, PALLD, PALM2AKAP2, PAPOLA, PARD6B, PARN, PARVA, PAWR, PBRM1, PCDH1, PCM1, PCYT1A, PDCD4, PDHA1, PDLIM5, PDLIM7, PDS5B, PDXDC1, PFKFB2, PGRMC2, PHLDB1, PI4KA, PIGR, PKM, PKP2, PKP3, PLEC, PLEKHA5, PLEKHG3, PLPP1, PLXDC2, PNN, PNPLA6, PPFIA1, PPFIBP1, PPP1R11, PPP1R12A, PPP2R5D, PPP4R2, PPP6R1, PRKCD, PRKDC, PRP4K, PSMA5, PSMD2, PTK2, PTK2B, PTPN6, PUM1, PXN, RAB11FIP1, RAB3GAP1, RAI14, RALGAPB, RANBP2, RANBP3, RBM12B, RBM14, RBM17, RBM47, RBM8A, RING1, RIPK1, RNF213, RPL4, RPP30, RPRD2, RPS3, RPS6KA4, RPTOR, RRBP1, RTN3, SACK1H, SAFB, SAMHD1, SATB2, SCAF8, SCRIB, SCYL2, SEC16A, SEC22B, SEC23IP, SEC31A, SEC63, SEPTIN11, SEPTIN7, SEPTIN9, SH3BP1, SH3KBP1, SH3PXD2B, SHC1, SHTN1, SIK3, SLC12A2, SLC12A7, SLC16A3, SLC4A7, SLC9A1, SMARCA4, SMTN, SNAP23, SNAPIN, SND1, SNX27, SON, SORBS2, SP100, SPAG9, SPECC1L, SPTAN1, SPTBN1, SQOR, SQSTM1, SRPRB, SRRM1, SRRM2, STBD1, STXBP5, SUPT6H, SVIL, SYNE2, SYNPO, SYNPO2, SYNRG, TALDO1, TANK, TBC1D15, TCOF1, TEP1, TES, TGFB1I1, TGOLN2, TJP1, TJP2, TJP3, TLE3, TLN1, TMPO, TMX1, TNS1, TNS3, TOM1, TP53BP1, TPD52, TPM3, TPR, TRAFD1, TRAPPC10, TRIM56, TWF1, UBAP2L, UBE2J1, UBE2O, UBE4B, UBR5, UGP2, UNG, USP47, USP5, UTP18, VCL, VCPIP1, VDAC2, VILL, VPS51, WAPL, WASF2, WASHC2A, WBP11, WDR44, WNK2, WRNIP1, XRN2, YAP1, YBX1, YWHAE, ZC3H11A, ZC3H18, ZC3H4, ZC3H7A, ZC3HC1, ZMYND8, ZNF185, ZNRF2

Column: Table1.XLSX-E-OS-related_genes-Gene
Caption: Click here for additional data file
Genes (412): ABCA7, ABCD3, ABCD4, ABCE1, ABHD1, ABHD6, ACOX1, ADAM11, ADAMTS13, ADAP1, ADGRB1, ADM5, AGAP3, AGAP9, AGMAT, AIF1L, AIP, ALAD, AMH, ANGPTL6, ANKRD13D, ANKRD53, ANKS4B, ANXA9, ARHGAP4, ARHGEF25, ARL8A, ARRDC1, ARV1, ASAH1, ASB6, ASIC3, ATG101, ATP10B, ATP2A1, ATP6V1B1, ATP6V1G2, BATF, BCL10, BEND3, BGLAP, BICDL1, BRICD5, BRIP1, C1orf35, C2CD4A, CA11, CALML6, CAMKK1, CANX, CAVIN1, CBX6, CCDC149, CCDC78, CCDC9B, CCER2, CCNC, CCNF, CCRL2, CD1A, CD79B, CDC25C, CDC27, CDC42SE2, CDCA2, CDK5R2, CDKN2A, CDS1, CHAMP1, CHDH, CHEK1, CHPF, CHST14, CILP2, CIMAP1D, CLCA1, CLINT1, CLK2, CNIH2, CNOT10, CNPY3, CORO6, CRACR2B, CRLF1, CRTC2, CSTF3, CTDSP1, CTF1, CTNNB1, DAPK1, DCTN4, DDIT3, DDX46, DEAF1, DEPDC1, DEPDC1B, DHRS7, DHX15, DIAPH1, DIAPH3, DLG4, DNAJC28, DNAJC4, DNASE1L2, DPP7, DRD4, EARS2, EBF4, ECT2, EEIG1, EFTUD2, EGR4, ELFN1, ENO3, EPHB2, ERAP1, ERI1, ERVMER34-1, ESCO2, ETS2, F2RL1, FABP4, FAM111B, FAR2, FASTK, FDFT1, FHIP1A, FJX1, FNDC5, FOXC1, FOXD1, FOXD4, FOXS1, FSCN2, FSTL3, FUBP1, FUT4, G3BP1, GABRD, GALNT7, GAP43, GART, GDE1, GDI1, GEMIN5, GIPC2, GLCE, GLDN, GLMN, GNL3, GOT2, GPC1, GPD1L, GRIK5, GRK3, GRPEL2, GSPT1, GSR, GSTCD, GSTM1, GTSE1, GYG2, H2AC6, HAMP, HDAC3, HES7, HIGD1A, HLX, HMMR, HNRNPH1, HOMER3, HPSE2, HS2ST1, HSF4, HSPA1A, HSPA8, HSPA9, IDE, IDUA, IER5L, INTS10, IPO11, IRF2BPL, ISYNA1, KBTBD11, KCNC3, KCNIP2, KCNIP3, KCNJ14, KCTD20, KCTD9, KDM1B, KIF15, KIF2A, KIF9, KPNA2, KREMEN2, LARS2, LAYN, LBR, LBX2, LEP, LIMK1, LMNTD2, LRATD1, LRPPRC, LRRC59, LRRC8A, LYSMD3, LZTS1, MACIR, MAD2L1, MAP7, MAT2B, MC1R, MCCC2, MEF2B, MEIS3, MEOX2, METTL27, MGP, MIER2, MIPEP, MMS19, MOB3B, MORC2, MORN4, MPC1, MPP2, MRPL37, MRS2, MS4A1, MTUS1, MYB, MYOM1, NACAD, NAMPT, NANP, NAT1, NAT2, NBN, NCAPG, NCKAP5L, NDC1, NEK4, NEK8, NKAIN4, NMNAT1, NOL11, NOL3, NOP14, NOTCH3, NOX1, NOXA1, NPDC1, NPR2, NR1H2, NSD2, NUDCD2, NUP54, OLFM2, OPRL1, ORAI3, ORC1, OSR1, P4HA1, PAICS, PALB2, PAXX, PCED1A, PCGF2, PCOLCE2, PGCKA1, PGF, PGM2, PHKB, PIANP, PIP5KL1, PKP2, PLA2G2D, PLAC1, PLK4, PLXNB3, PMM2, PMS2, PNPLA7, POC1A, POFUT2, POU2AF1, POU6F1, PPFIA4, PPP2R2A, PRELP, PRKRIP1, PRNP, PSMD12, PTOV1, PTPRU, PYCR2, RAB3A, RABGAP1, RAD50, RANBP1, RARS1, RBL1, REXO2, RFC1, RFT1, RFX1, RGCC, RHBDD2, RNASE1, RNF207, RNF215, RNF216, RRM2, RTL6, SALL1, SANBR, SAP25, SAXO4, SCARA3, SCFD2, SCG2, SDR42E1, SEMA6C, SENP8, SERPINE1, SERPING1, SEZ6L2, SFPQ, SGO1, SHC2, SHQ1, SIX4, SLC10A3, SLC25A24, SLC35D1, SLC39A13, SLC4A2, SMAP1, SMARCD3, SMG8, SMIM45, SNAI1, SPDL1, SPINDOC, SRP72, SRPX, SRSF1, SRSF3, SSX2IP, STT3B, SUCLG2, SWI5, TAF1B, TAF9, TCAIM, TCF20, TCF7L1, TFB1M, TIMP1, TLX2, TM7SF2, TMEM106A, TMEM120A, TMEM240, TMEM59L, TMEM86B, TMEM88, TMEM98, TNFRSF11A, TNK2, TOX2, TRA2B, TRAP1, TREX2, TRIM8, TRIP6, TRNT1, TRPM5, TSPEAR, TTC12, TTYH3, TUBA1C, TUT1, TXNDC12, UBA2, UBE2H, UBTD1, UCN, ULK1, USP1, USP53, USP7, UST, UTP18, VGF, VPS37D, WDR31, WFDC10B, WRN, WWC3, YJEFN3, ZDHHC2, ZNF132, ZNF425, ZNF607, ZNF692, ZNF805, ZSWIM8, ZW10

Column: Table1.XLSX-F-Phosphorylation_sites-Gene_name; Table1.XLSX-G-Phosphorylated_proteins-Gene
Caption: Click here for additional data file
Genes (224): AAK1, ABLIM1, ACIN1, ADD3, ADPRS, AFAP1L2, AFDN, AHNAK, AHNAK2, AKAP12, AKAP13, ANK3, APOBR, APPL1, ARFGAP2, ARHGAP17, ARHGAP35, ARHGEF16, ARPC5L, ATXN2L, BACC1, BAG6, BAZ1B, BCLAF1, BRIX1, C2CD5, CALD1, CARMIL1, CAST, CBL, CBX3, CBX5, CCDC6, CD2AP, CDK12, CDKN2AIP, CEBPZ, CGN, CLASP1, CLINT1, CNOT12, COIL, CORO2A, CREB1, CTNND1, CTR9, DAB2IP, DBN1, DBNL, DFFA, DHX9, DOCK1, DOCK10, DSN1, DSP, EDC4, EEPD1, EIF4B, EPB41L2, EPS15, EPS8, EPS8L3, EVL, FAM114A1, FBLIM1, FCHO2, FGD4, FILIP1L, FOXK1, GIGYF2, GORASP2, GPATCH8, H1-5, HCFC1, HNRNPH1, HS1BP3, HSPB1, INTS6, IRF2BP2, KANK1, KANK2, KCTD12, KDM3B, KLC4, LAD1, LIG1, LIMA1, LMNB1, LMNB2, LMO7, LRRFIP1, LSP1, LSR, MAP1A, MAP1B, MAP2K3, MAP4, MARCKS, MARK2, MCM2, MICALL2, MISP, MPRIP, MYH11, MYO18A, MYO9B, NCK1, NES, NF1, NHERF1, NPM1, NUMB, NUP153, NUP98, OCIAD1, OSBPL3, OXR1, PALLD, PALM2AKAP2, PAPOLA, PAWR, PBRM1, PCM1, PCYT1A, PDCD4, PDLIM5, PDLIM7, PDS5B, PHLDB1, PI4KA, PKP2, PLEKHA5, PLEKHG3, PNN, PPFIA1, PPFIBP1, PPP1R12A, PPP2R5D, PPP4R2, PPP6R1, PRP4K, PTK2, PXN, RAB11FIP1, RAB3GAP1, RAI14, RANBP2, RANBP3, RBM14, RBM17, RBM47, RBM8A, RING1, RIPK1, RPRD2, RPS6KA4, SACK1H, SAFB, SAMHD1, SCAF8, SCRIB, SEC16A, SEC23IP, SEC31A, SEPTIN11, SEPTIN9, SH3BP1, SH3KBP1, SHC1, SHTN1, SMARCA4, SMTN, SON, SORBS2, SP100, SPTAN1, SQSTM1, SRRM1, SRRM2, STXBP5, SVIL, SYNPO, SYNPO2, SYNRG, TCOF1, TEP1, TES, TGFB1I1, TJP1, TJP2, TJP3, TLE3, TMPO, TNS1, TNS3, TP53BP1, TPR, TRAFD1, TRAPPC10, TRIM56, UBAP2L, UBE2O, UBR5, USP47, USP5, UTP18, VILL, VPS51, WAPL, WASF2, WASHC2A, WBP11, WDR44, WNK2, WRNIP1, XRN2, YAP1, YBX1, ZC3H11A, ZC3H18, ZC3H4, ZC3H7A, ZC3HC1, ZMYND8

Column: Table1.XLSX-H-Phospho-classification-Single_site_gene
Caption: Click here for additional data file
Genes (162): AAK1, ABLIM1, ACIN1, ADPRS, AFAP1L2, AFDN, ANK3, APPL1, ARHGAP35, ARPC5L, ATXN2L, BACC1, BAG6, BCLAF1, BRIX1, C2CD5, CALD1, CBL, CBX3, CBX5, CCDC6, CD2AP, CDK12, CDKN2AIP, CEBPZ, CGN, CLASP1, CLINT1, COIL, CORO2A, CREB1, CTR9, DAB2IP, DFFA, DHX9, DOCK1, DOCK10, DSN1, DSP, EDC4, EEPD1, EIF4B, EPS15, EPS8, EPS8L3, EVL, FAM114A1, FBLIM1, FCHO2, FGD4, FOXK1, GIGYF2, GORASP2, GPATCH8, H1-5, HCFC1, HNRNPH1, HS1BP3, HSPB1, INTS6, IRF2BP2, KANK2, KCTD12, KDM3B, KLC4, LIG1, LMNB1, LMNB2, LRRFIP1, LSR, MAP1A, MAP2K3, MAP4, MARCKS, MARK2, MCM2, MICALL2, MPRIP, MYH11, NES, NF1, NHERF1, NPM1, NUMB, NUP153, OCIAD1, OXR1, PALLD, PALM2AKAP2, PAPOLA, PAWR, PBRM1, PCM1, PCYT1A, PDCD4, PDLIM5, PDS5B, PI4KA, PKP2, PLEKHA5, PLEKHG3, PPFIA1, PPP1R12A, PPP2R5D, PPP4R2, PPP6R1, PRP4K, PTK2, RAB3GAP1, RAI14, RANBP3, RBM47, RBM8A, RING1, RIPK1, RPRD2, RPS6KA4, SAFB, SAMHD1, SCAF8, SEC23IP, SEC31A, SEPTIN11, SEPTIN9, SH3KBP1, SHC1, SMARCA4, SMTN, SON, SORBS2, SPTAN1, SQSTM1, STXBP5, SYNPO, SYNPO2, TEP1, TES, TGFB1I1, TLE3, TP53BP1, TPR, TRAFD1, TRAPPC10, TRIM56, UBE2O, UBR5, USP47, USP5, VILL, VPS51, WAPL, WASF2, WBP11, WNK2, WRNIP1, XRN2, YAP1, YBX1, ZC3H11A, ZC3H18, ZC3H7A, ZC3HC1

Column: Table1.XLSX-H-Phospho-classification-Multi-sites_gene
Caption: Click here for additional data file
Genes (62): ADD3, AHNAK, AHNAK2, AKAP12, AKAP13, APOBR, ARFGAP2, ARHGAP17, ARHGEF16, BAZ1B, CARMIL1, CAST, CNOT12, CTNND1, DBN1, DBNL, EPB41L2, FILIP1L, KANK1, LAD1, LIMA1, LMO7, LSP1, MAP1B, MISP, MYO18A, MYO9B, NCK1, NUP98, OSBPL3, PDLIM7, PHLDB1, PNN, PPFIBP1, PXN, RAB11FIP1, RANBP2, RBM14, RBM17, SACK1H, SCRIB, SEC16A, SH3BP1, SHTN1, SP100, SRRM1, SRRM2, SVIL, SYNRG, TCOF1, TJP1, TJP2, TJP3, TMPO, TNS1, TNS3, UBAP2L, UTP18, WASHC2A, WDR44, ZC3H4, ZMYND8

Column: Table1.XLSX-K-TFs-Gene
Caption: Click here for additional data file
Genes (144): AEBP2, ASCL2, ATF1, ATF3, ATF5, ATOH1, BARHL1, BARX2, BMAL1, CAMTA2, CASP8AP2, CBX3, CDK8, CDK9, CDX2, CEBPB, CLOCK, CREB1, CREB3, CTCF, CTCFL, CTNNB1, DBP, E2F2, E2F3, E2F4, E2F7, E2F8, EGR1, EHF, ELF1, ELF2, EP300, ESR1, ESRRA, ETS2, ETV5, ETV7, FOSL1, FOXA2, FOXD2, FOXG1, FOXO3, FOXP1, GATA2, GATA6, GLI2, GLIS1, GMEB1, GMEB2, HBP1, HES1, HES4, HINFP, HNF4A, HOXA1, HOXA13, HOXA4, HOXA6, HOXB13, HOXC6, HSF1, ICE1, ICE2, ISL1, JUN, JUNB, JUND, KLF10, KLF3, KLF5, KMT2B, LEF1, LHX2, LYL1, MAFK, MAX, MECOM, MECP2, MED1, MED12, MEIS2, MNT, MSX1, MYB, MYBL1, MYBL2, MYC, MZF1, NFAT5, NFYA, NFYC, NIPBL, NKX2-5, NPAT, PHF20, POLR2A, RAD21, RBCK1, RELA, REPIN1, REST, RFX2, RFX5, RORA, RUNX1, RXRA, SIN3A, SMAD3, SMC1A, SMC3, SOX2, SOX4, SP1, SP2, SREBF1, SRF, TAF3, TAL1, TCF4, TCF7L2, TEAD4, TFAP2A, TFDP1, TP73, USF1, VDR, VEZF1, YY1, ZBED4, ZBTB10, ZBTB33, ZBTB7B, ZC3H8, ZFHX3, ZNF12, ZNF143, ZNF250, ZNF266, ZNF280D, ZNF281, ZNF706, ZNF83, ZNF84

Column: Table1.XLSX-M-SV_classification-Gene_ensGene
Caption: Click here for additional data file
Genes (42): ABI1, AP2A2, ARSD, CATSPERB, CPSF2, CRIP2, DDX46, FLG, GHR, GOLGA6L2, HELZ2, HIPK3, IFT81, LAPTM5, MICU1, MUC1, MUC19, MUC2, MYO7A, NUTM1, OVGP1, PCLO, PHF20, PPP4R4, PRB1, PRB2, RNF213, RP1L1, RYR3, SERPINA2, SORBS1, SYT3, TOLLIP, TRA2A, TRIM48, TRIOBP, TTN, ULK1, USP4, ZAN, ZNF208, ZNF93

Column: Table1.XLSX-M-SV_classification-Gene
Caption: Click here for additional data file
Genes (48): ABCA7, ABI1, AP2A2, ARSD, C2orf80, CATSPERB, CEP131, CPSF2, CRIP2, DDX46, EML5, FLG, GHR, GOLGA6L2, HAUS4, HELZ2, HIPK3, IFT81, LAPTM5, MICU1, MUC1, MUC2, MUC4, MYO7A, NUTM1, OVGP1, PCLO, PHF20, PPP4R4, PRB1, PRB2, RNF213, RP1L1, RYR3, SAMD1, SKA3, SORBS1, SYT3, TOLLIP, TRA2A, TRIM48, TRIOBP, TTN, ULK1, USP4, ZAN, ZNF208, ZNF93
